Paper: PMC11278346
Source: Rummagene, which extracts columns of genes from supplementary tables. Genes are given as human symbols even where the study used another organism, and not in the table's order.

Column: jof-10-00457.nxml-Table_3-Target_Gene_Name
Genes (26): CHEK1, CDC25A, CDK7, E2F5, HDAC1, TFDP2, CDC25B, GADD45B, CDC16, RBL1, CDC14B, CDC23, MCM5, CHEK2, CDKN2D, TFDP1, ORC3, CDC26, TGFB1, PRKDC, RBL2, GADD45G, CREBBP, CCNA1, CDK4, CDK6
